Gene lists read by software from the paper's tables and supplementary files (Rummagene). Names were converted to human gene symbols, whatever the organism studied; row order is not kept.

Genes (137): ASCL1, CDX1, CDX4, CRX, DMRT1, DUXA, E2F1, E2F6, EBF1, EGR4, EHF, ELF5, ERG, ETS1, ETV6, EVX2, FIGLA, FOXA1, FOXB1, FOXC1, FOXC2, FOXD2, FOXG1, FOXI1, FOXK1, FOXK2, FOXL1, FOXM1, FOXP1, FOXP2, FOXP3, GATA3, GATA5, GFY, GRHL2, GSC, GSC2, HIC2, HLF, HNF4G, HOXA10, HOXA2, HOXB13, HOXB3, HOXD13, ID4, IRF1, IRF2, KLF1, KLF10, KLF14, KLF16, KLF3, KLF4, KLF5, KLF9, LHX2, LIN54, MEIS1, MEIS2, MEIS3, MYB, MYBL2, MZF1, NFAT5, NFATC1, NFATC2, NFATC3, NFIA, NFIX, NHLH1, NKX2-3, NOTO, NR4A1, NR4A2, NRL, OTX1, OTX2, PAX4, PBX1, PBX2, PBX3, PDX1, PITX3, POU4F1, POU4F3, POU5F1, POU5F1B, PRDM1, RBPJ, RHOXF1, RORA, RORB, RORC, RUNX1, RUNX2, SNAI2, SOX10, SOX13, SOX15, SP1, SP2, SP3, SP8, SPDEF, SPI1, SPIB, SPIC, STAT1, STAT3, STAT6, TBP, TBX4, TCF3, TCF4, TCF7L1, TCF7L2, TEAD3, TEAD4, TFAP2A, TFAP2B, TFAP2C, VDR, ZBTB12, ZBTB18, ZBTB7C, ZFX, ZNF189, ZNF263, ZNF354C, ZNF384, ZNF415, ZNF416, ZNF467, ZNF711, ZNF740, ZSCAN22
Column: pgen.1010230.s010.xlsx-S7_Table-S7_Table_Bioinformatics_identification_of_transcription_factor_motifs
Caption: that occur more than 10 times within the set of curated fragments (listed in **S7 Table**)  Bioinformatics identification of transcription factor motifs.(XLSX)  Click here for additional data file

Paper: PMC9202886
